Source: Rummagene, which extracts columns of genes from supplementary tables. Genes are given as human symbols even where the study used another organism, and not in the table's order.

Genes (23): AGPAT4, AGTR1, AKT1, ASAH1, ASAH2B, ELOVL2, ENPP7, FABP2, FABP6, GALC, LPL, NOS3, PLPP2, PLPPR5, S1PR5, SGPL1, SMPD2, SMPD4, SMPDL3A, SOD2, SPHKAP, SPTLC1, SPTLC3
Column: fgene-06-00084.nxml--Unnamed_1
Caption: S6, S7 for diastolic and systolic blood pressure, respectively. At the nominal significance level **3**  Prevalence of affected for two-SNP genotypesGene2SGPL1AGTR1NOS3KDSRASAH1LPAR1ELOVL2SPHKAPLPLFABP1AGPAT4GSTP1GCLMENPP7PPAPDC1ACERKGALCDEGS2AHSGSMPD2CERS5SPHK1COL4A3BPSMPD3CERS1SPTLC3

Genes (26): AGPAT4, AGTR1, AHSG, ASAH1, CERK, CERS1, CERS5, CERT1, DEGS2, ELOVL2, ENPP7, FABP1, GALC, GCLM, GSTP1, KDSR, LPAR1, LPL, NOS3, PLPP4, SGPL1, SMPD2, SMPD3, SPHK1, SPHKAP, SPTLC3
Column: fgene-06-00084.nxml--Unnamed_4

Genes (74): ACER1, ACER2, AGPAT3, AGPAT4, AGTR1, ARSA, ASAH1, ASAH2, ASAH2B, B4GALT5, B4GALT6, CERK, CERT1, DEGS1, DEGS2, ELOVL1, ELOVL2, ELOVL3, ELOVL4, ELOVL5, ELOVL6, ENPP7, FA2H, FABP1, FABP2, FABP3, FABP6, FFAR1, GAL3ST1, GALC, GBA1, GBA3, GCLC, GCLM, GPAT4, GPX1, GSTP1, KDSR, LPAR1, LPAR2, LPL, NOS3, PLD2, PLPP1, PLPP2, PLPP3, PLPP4, PLPPR5, PPARG, PPARGC1A, S1PR3, S1PR4, S1PR5, SGMS1, SGMS2, SGPL1, SGPP1, SGPP2, SMPD1, SMPD2, SMPD3, SMPD4, SMPDL3A, SMPDL3B, SOD2, SOD3, SPHK1, SPHK2, SPHKAP, SPTLC1, SPTLC2, SPTLC3, UGCG, UGT8
Column: Table1.XLS-Table_S1a-Unnamed_2
Caption: ceramides, which is further decomposed to sphingosine by acidic ceramidase. Please refer to Table **S1a**  Click here for additional data file

Genes (57): ACER1, ACER2, ASAH1, ASAH2, CERK, CERT1, DEGS1, DEGS2, ELOVL2, ELOVL5, ENPP7, FA2H, FABP4, FABP5, FABP7, FABP9, GALC, GBA1, GBA2, GBA3, GCLC, GCLM, GLB1, GLTP, GSS, KDSR, LPAR1, LPAR2, LPAR3, NMT1, NMT2, NOS3, PSAP, S1PR1, S1PR2, S1PR3, S1PR4, SGMS1, SGMS2, SGPL1, SGPP1, SMPD1, SMPD2, SMPD3, SMPD4, SMPDL3A, SMPDL3B, SOD1, SPHK1, SPHK2, SPHKAP, SPNS2, SPTLC1, SPTLC2, SPTLC3, UGCG, UGT8
Column: Table1.XLS-Table_S1b-Unnamed_2
Caption: ceramides, which is further decomposed to sphingosine by acidic ceramidase. Please refer to Table **S1a**  Click here for additional data file

Genes (5): ASAH1, CERS4, GALC, SMPD4, SPHK1
Column: Table1.XLS-Table_S2-Unnamed_14; Table1.XLS-Table_S3-Unnamed_12; Table1.XLS-Table_S3-Unnamed_14
Caption: ceramides, which is further decomposed to sphingosine by acidic ceramidase. Please refer to Table **S1a**  Click here for additional data file

Genes (8): ASAH1, ASAH2B, CERS4, ENPP7, KDSR, SMPD4, SMPDL3B, SPHK1
Column: Table1.XLS-Table_S2-Unnamed_16
Caption: ceramides, which is further decomposed to sphingosine by acidic ceramidase. Please refer to Table **S1a**  Click here for additional data file

Genes (8): ASAH1, ASAH2B, CERS4, ENPP7, FABP2, KDSR, SMPD4, SPHK1
Column: Table1.XLS-Table_S2-Unnamed_18
Caption: ceramides, which is further decomposed to sphingosine by acidic ceramidase. Please refer to Table **S1a**  Click here for additional data file

Genes (5): ASAH1, ENPP7, KDSR, SMPD4, SPHK1
Column: Table1.XLS-Table_S3-Unnamed_16; Table1.XLS-Table_S3-Unnamed_18
Caption: ceramides, which is further decomposed to sphingosine by acidic ceramidase. Please refer to Table **S1a**  Click here for additional data file

Genes (46): AGPAT4, AGTR1, AKT1, ASAH1, ASAH2B, B4GALT6, CERK, CERS2, CERS4, CERS5, CERT1, DEGS2, ELOVL2, ENPP7, FA2H, FABP1, FABP2, FABP3, FABP6, GALC, GCLM, GPX1, KDSR, LPAR1, LPL, NOS3, PLD2, PLPP1, PLPP2, PLPP4, PLPPR5, PPIL6, S1PR5, SGMS1, SGPL1, SGPP2, SMPD2, SMPD3, SMPD4, SMPDL3A, SMPDL3B, SOD2, SPHK1, SPHKAP, SPTLC1, SPTLC3
Column: Table1.XLS-TableS4-Unnamed_5
Caption: ceramides, which is further decomposed to sphingosine by acidic ceramidase. Please refer to Table **S1a**  Click here for additional data file

Genes (49): ACER2, AGPAT4, AGTR1, AHSG, ASAH1, ASAH2, ASAH2B, CERK, CERS1, CERS2, CERS4, CERS5, CERT1, DEGS1, DEGS2, ELOVL2, ENPP7, FA2H, FABP1, FABP2, FABP6, FFAR1, GAL3ST1, GALC, GBA3, GCLM, GPX1, GSTP1, KDSR, LPAR1, LPL, NOS3, OPLAH, PLPP1, PLPP4, PLPPR5, S1PR5, SGMS1, SGPL1, SGPP2, SMPD1, SMPD2, SMPD3, SMPD4, SMPDL3A, SPHK1, SPHK2, SPHKAP, SPTLC3
Column: Table1.XLS-TableS4-Unnamed_7
Caption: ceramides, which is further decomposed to sphingosine by acidic ceramidase. Please refer to Table **S1a**  Click here for additional data file

Genes (45): AGPAT4, AGTR1, AKT1, ASAH1, ASAH2B, B4GALT6, CERK, CERS2, CERS4, CERS5, CERT1, DEGS2, ELOVL2, ENPP7, FA2H, FABP1, FABP2, FABP6, GALC, GCLM, GPX1, KDSR, LPAR1, LPL, NOS3, PLD2, PLPP1, PLPP2, PLPP4, PLPPR5, PPIL6, S1PR5, SGMS1, SGPL1, SGPP2, SMPD2, SMPD3, SMPD4, SMPDL3A, SMPDL3B, SOD2, SPHK1, SPHKAP, SPTLC1, SPTLC3
Column: Table1.XLS-TableS5-Unnamed_5
Caption: ceramides, which is further decomposed to sphingosine by acidic ceramidase. Please refer to Table **S1a**  Click here for additional data file

Genes (48): ACER2, AGPAT4, AGTR1, AHSG, ASAH1, ASAH2, ASAH2B, CERK, CERS1, CERS2, CERS4, CERS5, CERT1, DEGS1, DEGS2, ELOVL2, ENPP7, FA2H, FABP1, FABP2, FABP6, FFAR1, GAL3ST1, GALC, GBA3, GCLM, GPX1, GSTP1, KDSR, LPAR1, LPL, NOS3, OPLAH, PLPP1, PLPP4, PLPPR5, S1PR5, SGMS1, SGPL1, SGPP2, SMPD1, SMPD2, SMPD3, SMPD4, SMPDL3A, SPHK1, SPHK2, SPHKAP
Column: Table1.XLS-TableS5-Unnamed_7
Caption: ceramides, which is further decomposed to sphingosine by acidic ceramidase. Please refer to Table **S1a**  Click here for additional data file

Genes (35): AGPAT4, AGTR1, AKT1, ASAH1, ASAH2B, CERK, CERS4, CERS5, DEGS2, ELOVL2, ENPP7, FA2H, FABP1, FABP2, FABP3, FABP6, GALC, GCLM, LPAR1, LPL, NOS3, PLPP2, PLPP4, S1PR5, SGMS1, SGPL1, SMPD2, SMPD3, SMPD4, SMPDL3A, SMPDL3B, SPHK1, SPHKAP, SPTLC1, SPTLC3
Column: Table1.XLS-TableS6-Unnamed_1
Caption: ceramides, which is further decomposed to sphingosine by acidic ceramidase. Please refer to Table **S1a**  Click here for additional data file

Genes (38): ACER2, AGPAT4, AGTR1, AHSG, ASAH1, ASAH2B, CERK, CERS1, CERS4, CERS5, CERT1, DEGS1, DEGS2, ELOVL2, FA2H, FABP1, FABP2, FABP6, FFAR1, GAL3ST1, GALC, GBA3, GCLM, GSTP1, KDSR, LPAR1, LPL, NOS3, PLPP1, SGMS1, SGPL1, SMPD1, SMPD3, SMPDL3A, SPHK1, SPHK2, SPHKAP, SPTLC3
Column: Table1.XLS-TableS6-Unnamed_3
Caption: ceramides, which is further decomposed to sphingosine by acidic ceramidase. Please refer to Table **S1a**  Click here for additional data file

Genes (35): AGPAT4, AGTR1, AKT1, ASAH1, ASAH2B, CERK, CERS4, CERS5, ELOVL2, ENPP7, FA2H, FABP1, FABP2, FABP6, GALC, GCLM, KDSR, LPAR1, LPL, NOS3, PLD2, PLPP2, PLPP4, S1PR5, SGPL1, SMPD2, SMPD3, SMPD4, SMPDL3A, SMPDL3B, SOD2, SPHK1, SPHKAP, SPTLC1, SPTLC3
Column: Table1.XLS-TableS7-Unnamed_1
Caption: ceramides, which is further decomposed to sphingosine by acidic ceramidase. Please refer to Table **S1a**  Click here for additional data file

Genes (36): ACER2, AGPAT4, AGTR1, AHSG, ASAH1, ASAH2, ASAH2B, CERK, CERS1, CERS4, CERS5, CERT1, DEGS2, ENPP7, FA2H, FABP1, FABP2, FABP6, FFAR1, GAL3ST1, GALC, GBA3, GCLM, GSTP1, KDSR, LPAR1, LPL, NOS3, PLPP1, SGMS1, SGPL1, SMPD3, SMPDL3A, SPHK1, SPHKAP, SPTLC3
Column: Table1.XLS-TableS7-Unnamed_3
Caption: ceramides, which is further decomposed to sphingosine by acidic ceramidase. Please refer to Table **S1a**  Click here for additional data file

Genes (47): AGPAT4, AGTR1, AKT1, ASAH1, ASAH2B, B4GALT6, CERK, CERS2, CERS4, CERS5, CERT1, DEGS2, ELOVL2, ENPP7, FA2H, FABP1, FABP2, FABP3, FABP6, GALC, GBA3, GCLM, GPX1, KDSR, LPAR1, LPL, NOS3, PLD2, PLPP1, PLPP2, PLPP4, PLPPR5, PPIL6, S1PR5, SGMS1, SGPL1, SGPP2, SMPD2, SMPD3, SMPD4, SMPDL3A, SMPDL3B, SOD2, SPHK1, SPHKAP, SPTLC1, SPTLC3
Column: Table1.XLS-TableS8-Unnamed_4
Caption: ceramides, which is further decomposed to sphingosine by acidic ceramidase. Please refer to Table **S1a**  Click here for additional data file

Genes (50): ACER2, AGPAT4, AGTR1, AHSG, ASAH1, ASAH2, ASAH2B, CERK, CERS1, CERS2, CERS4, CERS5, CERT1, DEGS1, DEGS2, ELOVL2, ENPP7, FA2H, FABP1, FABP2, FABP6, FFAR1, GAL3ST1, GALC, GBA3, GCLM, GPX1, GSTP1, KDSR, LPAR1, LPL, NOS3, OPLAH, PLPP1, PLPP4, PLPPR5, S1PR5, SGMS1, SGPL1, SGPP2, SMPD1, SMPD2, SMPD3, SMPD4, SMPDL3A, SOD2, SPHK1, SPHK2, SPHKAP, SPTLC3
Column: Table1.XLS-TableS8-Unnamed_6
Caption: ceramides, which is further decomposed to sphingosine by acidic ceramidase. Please refer to Table **S1a**  Click here for additional data file

Genes (61): ACER2, AGPAT4, AGTR1, AHSG, AKT1, ASAH1, ASAH2, ASAH2B, B4GALT6, CERK, CERS1, CERS2, CERS4, CERS5, DEGS1, DEGS2, ELOVL2, ENPP7, FA2H, FABP1, FABP2, FABP3, FABP6, FFAR1, GAL3ST1, GALC, GBA3, GCLM, GPX1, GSTP1, KDSR, LPA, LPAR1, LPL, NOS3, OPLAH, PLD2, PLPP1, PLPP2, PLPP4, PLPPR5, PPARG, PPARGC1A, PPIL6, S1PR5, SGMS1, SGPL1, SGPP2, SMPD1, SMPD2, SMPD3, SMPD4, SMPDL3A, SMPDL3B, SOD2, SPHK1, SPHK2, SPHKAP, SPTLC1, SPTLC3, UGCG
Column: Table1.XLS-TableS10-Unnamed_2
Caption: ceramides, which is further decomposed to sphingosine by acidic ceramidase. Please refer to Table **S1a**  Click here for additional data file

Paper: PMC4349157
